Paper: PMC6848262
Source: Rummagene, which extracts columns of genes from supplementary tables. Genes are given as human symbols even where the study used another organism, and not in the table's order.

Column: fonc-09-01156.nxml--Target
Genes (16): ADAM9, BCL2, CCNG1, CDKN1A, DUSP1, KRAS, MAP4K3, MCL1, MDM2, NR1I2, PDK4, PTEN, RASSF1, SLC25A5, SMAD7, TYRO3
